Gene lists read by software from the paper's tables and supplementary files (Rummagene). Names were converted to human gene symbols, whatever the organism studied; row order is not kept.

Genes (9): SOD2, DUOX1, TCEAL1, SOD3, PRDX5, NOX4, SOD1, DUOX2, CCND1
Column: v1.xml-Table_1-Gene_symbol

Paper: PMC3904681
